Paper: PMC9778583
Gene lists read by software from the paper's tables and supplementary files (Rummagene). Names were converted to human gene symbols, whatever the organism studied; row order is not kept.

Column: pone.0276328.s001.pdf-20-Plate; pone.0276328.s001.pdf-35-Plate; pone.0276328.s001.pdf-50-Plate; pone.0276328.s001.pdf-65-Plate
Caption: (PDF)  Click here for additional data file
Genes (15): C12orf57 C2 C3 C4A C5 C6 C7 C9 CD80 DIO2 ENPP3 NDUFA2 PLEKHM1 SEMA4D TWF1

Column: pone.0276328.s001.pdf-80-Plate; pone.0276328.s001.pdf-81-Well; pone.0276328.s001.pdf-83-Well; pone.0276328.s001.pdf-86-Subset_Id; pone.0276328.s001.pdf-93-Plate; and 11 more
Caption: (PDF)  Click here for additional data file
Genes (18): ACKR2 C12orf57 C2 C3 C4A C5 C6 C7 C9 CD80 CENPX DIO2 DIO3 ENPP3 MAB21L3 NDUFA2 PLEKHM1 UBA7
